Gene lists read by software from the paper's tables and supplementary files (Rummagene). Names were converted to human gene symbols, whatever the organism studied; row order is not kept.

Genes (13): HBB, CA1, BGN, GNB1, RNASE4, CLIC1, GDI2, PGK1, DCXR, MYL6, GPC3, HINT1, AKR7A2
Column: fmolb-08-634606.nxml--Human_ensemble_gene_ID
Caption: phosphoglycerate kinase 1, L-xylulose reductase, and hemoglobin subunit beta-1 in human core urinary proteome (**Table 2**)  Corresponding human orthologs of differential proteins in ETSL-induced hypercoagulable stateENSG00000078369ENSG00000133742ENSG00000147257ENSG00000213719ENSG00000182492ENSG00000057608ENSG00000102144ENSG00000169738ENSG00000244734ENSG00000258818ENSG00000053371ENSG00000169567ENSG00000092841

Paper: PMC8119894
